Source: Rummagene, which extracts columns of genes from supplementary tables. Genes are given as human symbols even where the study used another organism, and not in the table's order.

Genes (7): ARID3A, EXOC2, HCN2, MIER2, MISP, PRP4K, RNF126
Column: main.nxml--Gene
Caption: (≥0.25 pmol; Figures 3A and 3B). Of these 11 windows, seven overlapped repetitive elements (**Table 2**)  11 genomic windows of length 300 bp with high predicted molar amountMIER2HCN2RNF126EXOC2–MISPPRPF4BARID3A

Paper: PMC9499995
